Paper: PMC10944813
Gene lists read by software from the paper's tables and supplementary files (Rummagene). Names were converted to human gene symbols, whatever the organism studied; row order is not kept.

Column: 18_2024_5178_MOESM1_ESM.docx-3-Supplementary_Table_2
Genes (8): LATS2 CPNE3 YAP1 RAD51 CCN1 GAPDH LATS1 TEAD4

Column: 18_2024_5178_MOESM1_ESM.docx-4-Supplementary_Table_3
Genes (13): GAPDH FSTL1 CXCR4 KLHL23 MAGT1 RAD51 PCDH20 NPTX1 MALT1 CCSAP CCN1 YAP1 CPNE3

Column: 18_2024_5178_MOESM2_ESM.xlsx-Sheet1-HGC-27
Genes (8): RAD51 YAP1 CCN1 JAG1 LATS1 LATS2 CPNE3 TEAD4
